Paper: PMC11251477
Gene lists read by software from the paper's tables and supplementary files (Rummagene). Names were converted to human gene symbols, whatever the organism studied; row order is not kept.

Column: ACN3-11-1909-s002.docx-0-Table_S1_The_list_of_HSP-associated_genes_targeted_in_the_sequencing_panel
Genes (19): AAAS ABCD1 ABHD12 ACD ACO2 AFG3L2 AIMP1 ALDH18A1 ALDH3A2 ALS2 AMPD2 AP4B1 AP4E1 AP4M1 AP4S1 AP5Z1 ARG1 ARL6IP1 ARSA

Column: ACN3-11-1909-s002.docx-0-Table_S1_The_list_of_HSP-associated_genes_targeted_in_the_sequencing_panel_1
Genes (19): ARSI ARX ATL1 ATP13A2 ATP2B4 ATP6AP2 ATRX B4GALNT1 BICD2 BSCL2 C19orf12 CACNA1G CAPN1 CCT5 CLCN2 CPT1C CYP27A1 CYP2U1 CYP7B1

Column: ACN3-11-1909-s002.docx-0-Table_S1_The_list_of_HSP-associated_genes_targeted_in_the_sequencing_panel_2
Genes (19): DARS1 DARS2 DDHD1 DDHD2 DSTYK ELOVL4 ENTPD1 EPRS1 ERCC2 ERLIN1 ERLIN2 EXOSC3 FA2H FARS2 FOLR1 GAD1 GALC GBA2 GFAP

Column: ACN3-11-1909-s002.docx-0-Table_S1_The_list_of_HSP-associated_genes_targeted_in_the_sequencing_panel_3
Genes (18): GJC2 HSPD1 IBA57 IDUA IFIH1 KANK1 KCNA2 KIDINS220 KIF1A KIF1C KIF5A KLC2 L1CAM LMNB1 LYST MAG MARS2 MECP2

Column: ACN3-11-1909-s002.docx-0-Table_S1_The_list_of_HSP-associated_genes_targeted_in_the_sequencing_panel_4
Genes (19): MFN2 MLC1 MTHFR MTPAP NEFL NIPA1 NKX6-2 NT5C2 OPA3 PAH PDYN PGAP1 PLP1 PNPLA6 POLR3A PSEN1 RAB3GAP2 REEP1 REEP2

Column: ACN3-11-1909-s002.docx-0-Table_S1_The_list_of_HSP-associated_genes_targeted_in_the_sequencing_panel_5
Genes (19): RETREG1 RNF170 RPIA RTN2 RUBCN SACS SELENOI SETX SIL1 SLC16A2 SLC25A15 SLC2A1 SLC30A10 SLC33A1 SPART SPAST SPG11 SPG21 SPG7

Column: ACN3-11-1909-s002.docx-0-Table_S1_The_list_of_HSP-associated_genes_targeted_in_the_sequencing_panel_6
Genes (19): TDP2 TECPR2 TFG TINAGL1 TPP1 TTC19 UBA2 UCHL1 USP8 VAMP1 VCP VPS37A WASHC5 WDR48 WWOX ZFR ZFYVE26 ZFYVE27 ZNF592
